Paper: PMC4850667
Source: Rummagene, which extracts columns of genes from supplementary tables. Genes are given as human symbols even where the study used another organism, and not in the table's order.

Column: 40608_2016_Article_103.nxml--Unnamed_0
Caption: performed within intrinsic subtypes. No differences were detected for luminal B (n = 43), HER**2**  Genes differentially expressed in tumors from normal-weight compared to obese women. Genes in bold remained statistically significant when age at diagnosis and self-described ethnicity were included with BMI in ANOVAGene SymbolABCA3ACSL1APODAVL9BUB1CCNB2CDC25CCDC6CENPACENPFCEP55CHEK1CORO2BDENND1AEXO1EZH2FLRT2FOXM1GTSE1IGF1211577_s_atKIF14KIF18BKIF2CKIF4AKLHL12MELKMKI67212021_s_atNUDT13OGNOIP5PARP1PDIA4PRC1PSMD4RBMS3SCCPDHSERPINB13TADA2ATIMELESSTYMSWHSC1ZWINT
Genes (42): ABCA3 ACSL1 APOD AVL9 BUB1 CCNB2 CDC25C CDC6 CENPA CENPF CEP55 CHEK1 CORO2B DENND1A EXO1 EZH2 FLRT2 FOXM1 GTSE1 IGF1 KIF14 KIF18B KIF2C KIF4A KLHL12 MELK MKI67 NSD2 NUDT13 OGN OIP5 PARP1 PDIA4 PRC1 PSMD4 RBMS3 SCCPDH SERPINB13 TADA2A TIMELESS TYMS ZWINT
